Paper: PMC9544934
Source: Rummagene, which extracts columns of genes from supplementary tables. Genes are given as human symbols even where the study used another organism, and not in the table's order.

Column: SMS-32-1414-s001.docx-14-Gene_Reported_in_article
Caption: This meta‐analysis was conducted according to the 2020 PRISMA guidelines 26 (see Appendix **S1**)  Appendix S1  Click here for additional data file
Genes (11): GNB3, NOS3, HFE, BDKRB2, IL6, PPARGC1A, AMPD1, ACTN3, CKM, ACE, ADRB2
